Paper: PMC5405183 (part 6 of 6)
Source: Rummagene, which extracts columns of genes from supplementary tables. Genes are given as human symbols even where the study used another organism, and not in the table's order.

Column: mmc3.xlsx-Male-Reference_intervals_calculated_from_proteins_detected_in_at_least_10_of_samples_in_male_dataset_98_donors_343_urine_proteomes
Caption: derived from combined BCM and BPRC dataset was designated as the tentative pan-human RIs (**Supplementary Table 3**)  Pan-human reference intervals
Genes (1877): A1BG, A2M, A2ML1, AARS1, ABAT, ABCB1, ABCB6, ABCC2, ABCC4, ABCD3, ABCD4, ABCF3, ABHD14B, ABI1, ACAA1, ACAA2, ACAD8, ACADM, ACADS, ACADSB, ACADVL, ACAT1, ACAT2, ACE, ACE2, ACLY, ACO1, ACO2, ACOT11, ACOX1, ACP1, ACP2, ACP3, ACSF2, ACSL1, ACSL4, ACSM2A, ACSM2B, ACSM3, ACSS1, ACSS3, ACTBL2, ACTN1, ACTN4, ACTR1A, ACTR2, ACTR3, ACY1, ACY3, ADAM10, ADAMDEC1, ADGRF1, ADH5, ADH6, AFG3L2, AGL, AGMAT, AGR2, AGRN, AGT, AHCY, AHCYL1, AHNAK, AHSG, AIDA, AIFM1, AIMP2, AK1, AK2, AK3, AKR1A1, AKR1B1, AKR1B10, AKR1C3, AKR1E2, AKR7A2, AKR7A3, ALAD, ALB, ALDH16A1, ALDH1A1, ALDH1A3, ALDH1B1, ALDH1L1, ALDH1L2, ALDH2, ALDH3A2, ALDH3B1, ALDH4A1, ALDH5A1, ALDH6A1, ALDH7A1, ALDH8A1, ALDH9A1, ALDOA, ALDOB, ALDOC, ALOX12, ALOX15B, ALPL, AMBP, AMN, AMY2A, AMY2B, ANG, ANGPTL2, ANGPTL6, ANGPTL8, ANKFY1, ANO6, ANPEP, ANTXR1, ANXA1, ANXA11, ANXA13, ANXA2, ANXA3, ANXA4, ANXA5, ANXA6, ANXA7, ANXA9, AOC1, AOX1, AP1B1, AP1G1, AP1M1, AP1M2, AP1S1, AP2A2, AP2B1, AP2M1, AP3B1, APCS, APEH, APMAP, APOA1, APOA4, APOA5, APOC3, APOD, APOE, APOH, APP, APPL1, APPL2, APRT, AQP1, AQP2, AQP7, ARCN1, ARF4, ARF5, ARF6, ARHGAP1, ARHGAP18, ARHGDIA, ARHGDIB, ARHGEF10L, ARL13B, ARL15, ARL3, ARL6, ARL8B, ARMC9, ARPC1A, ARPC1B, ARPC2, ARPC3, ARPC4, ARPC5, ARPC5L, ARRDC1, ARSA, ARSB, ARSF, ARSL, ASAH1, ASL, ASMTL, ASPA, ASPDH, ASRGL1, ASS1, ATIC, ATP12A, ATP1A1, ATP1B1, ATP4A, ATP5F1A, ATP5F1B, ATP5F1C, ATP5MG, ATP5MK, ATP5PB, ATP5PD, ATP5PO, ATP6AP1, ATP6AP2, ATP6V0A1, ATP6V0A4, ATP6V0C, ATP6V0D1, ATP6V0D2, ATP6V1A, ATP6V1B1, ATP6V1B2, ATP6V1C1, ATP6V1C2, ATP6V1D, ATP6V1E1, ATP6V1F, ATP6V1G1, ATP6V1H, ATP8A1, ATP8B1, ATP9A, ATRN, AXL, AZGP1, AZU1, B2M, B4GALT1, BAIAP2, BAIAP2L1, BASP1, BBOX1, BCAM, BCAP31, BCAS1, BCAT2, BCKDHA, BCR, BDH1, BDH2, BGN, BHMT, BHMT2, BIN1, BKGD, BLMH, BLVRA, BLVRB, BPHL, BPIFB1, BPIFB2, BPNT1, BRI3, BROX, BSG, BST1, BTD, BZW1, C11orf52, C16orf89, C1QB, C1QC, C1R, C1RL, C1S, C1orf116, C3, C4A, C5, C7, C8B, C8G, C9, CA1, CA12, CA2, CA4, CAB39, CAB39L, CACNA2D1, CALB1, CALR, CAMK2D, CAMP, CAND1, CANX, CAP1, CAPG, CAPN1, CAPN2, CAPN5, CAPN7, CAPNS1, CAPS, CAPZA1, CAPZA2, CAPZB, CARMIL1, CAT, CBR1, CBR3, CC2D1A, CC2D1B, CCDC22, CCM2, CCNY, CCT2, CCT3, CCT4, CCT5, CCT6A, CCT7, CCT8, CD14, CD151, CD177, CD2AP, CD38, CD46, CD47, CD55, CD59, CD5L, CD63, CD81, CD82, CD9, CDC42, CDC42BPB, CDC50A, CDH1, CDH11, CDH15, CDH16, CDHR2, CDHR5, CEACAM1, CEACAM5, CEACAM6, CEACAM7, CEL, CEP104, CES2, CETP, CFB, CFD, CFH, CFI, CFL1, CFL2, CHDH, CHID1, CHMP1A, CHMP1B, CHMP2A, CHMP2B, CHMP4A, CHMP4B, CHMP4C, CHMP5, CHMP6, CHP1, CIB1, CILK1, CILP2, CKAP4, CKB, CLDN2, CLEC3B, CLIC1, CLIC3, CLIC4, CLIC5, CLIC6, CLN3, CLRN3, CLTC, CLTRN, CLU, CMBL, CMPK1, CNDP2, CNN3, CNP, CNTN1, COASY, COL15A1, COL18A1, COL4A2, COL6A1, COL6A3, COMT, COPA, COPB1, COPB2, COPG1, COPS2, COPS4, COQ9, CORO1A, CORO1B, CORO1C, COTL1, COX4I1, COX5A, COX5B, COX6C, COX7A2, COX7A2L, COXFA4, CP, CPB2, CPE, CPM, CPN2, CPNE1, CPNE3, CPNE5, CPNE6, CPNE8, CPPED1, CPQ, CPT1A, CPT2, CPVL, CPXM2, CR1, CRABP2, CRAT, CRB2, CRIM1, CRIP2, CRK, CRKL, CRNN, CROCC, CRYAA, CRYAB, CRYL1, CRYM, CRYZ, CS, CSK, CSNK1A1, CSPG4, CSPP1, CSRP1, CST3, CSTA, CSTB, CTDSP1, CTH, CTNNB1, CTNND1, CTSA, CTSB, CTSC, CTSD, CTSG, CTSH, CTSZ, CTTN, CUBN, CUL3, CYB5A, CYB5R1, CYB5R3, CYBB, CYBRD1, CYC1, CYFIP1, CYFIP2, CYRIB, CYS1, CYSRT1, CYSTM1, DAB2, DAG1, DARS1, DARS2, DBI, DBNL, DBT, DCD, DCDC2, DCPH1, DCTN1, DCTN2, DCXR, DDAH1, DDAH2, DDB1, DDC, DDOST, DDR1, DDT, DDX1, DECR1, DERA, DGLUCY, DHRS2, DHRS7, DHX9, DIAPH1, DIAPH2, DIP2B, DIP2C, DLAT, DLD, DLST, DMGDH, DMXL1, DNAJA1, DNAJA2, DNAJC11, DNAJC13, DNAJC5, DNASE1, DNM2, DNM3, DNPEP, DNPH1, DOP1B, DPEP1, DPP3, DPP4, DPP6, DPP7, DPT, DPYS, DPYSL2, DPYSL3, DSC2, DSC3, DSG1, DSP, DSTN, DUSP3, DYNC1H1, DYNC1I2, DYRK2, ECH1, ECHDC1, ECHDC3, ECHS1, ECI1, ECI2, EDIL3, EEF1A1, EEF1D, EEF1E1, EEF1G, EEF2, EFEMP1, EFEMP2, EFNB1, EFR3A, EGF, EHD1, EHD3, EHD4, EHHADH, EIF2S1, EIF2S3, EIF3A, EIF3B, EIF3E, EIF3F, EIF3L, EIF4A1, EIF4A2, EIF5, EIF6, ELANE, EML2, ENO1, ENO3, ENOSF1, ENPEP, ENPP3, ENPP6, EPHB4, EPHB6, EPHX1, EPHX2, EPPK1, EPRS1, EPS8, EPS8L1, EPS8L2, ERGIC1, ERLIN2, ERMP1, ERO1A, ERP29, ERP44, ESD, ESYT1, ETF1, ETFA, ETFB, ETFDH, ETHE1, EVPL, EXOC5, EZR, F11, F11R, F2, F7, F9, FABP1, FABP3, FABP5, FAH, FAM151A, FARSB, FASN, FAT4, FBLN1, FBLN5, FBLN7, FBP1, FCGBP, FCN2, FCSK, FECH, FERMT2, FGA, FGB, FGG, FGL2, FH, FKBP1A, FKBP4, FLG, FLG2, FLII, FLNA, FLNB, FLOT1, FLOT2, FMO1, FN1, FN3K, FNBP1L, FNTA, FOLH1, FOLR1, FREM2, FRK, FTCD, FTH1, FTL, FUCA1, FUCA2, G6PD, GAA, GAL3ST1, GALC, GALE, GALK1, GALK2, GALM, GALNS, GALNT18, GAMT, GANAB, GAPDH, GAPDHS, GART, GAS6, GATD1, GATD3, GATM, GBA1, GBE1, GBP6, GC, GCA, GCDH, GCLC, GCN1, GDA, GDI1, GDI2, GDPD3, GET3, GFPT1, GFUS, GGACT, GGCT, GGH, GGT1, GGT6, GHITM, GIPC1, GIPC2, GK, GLA, GLB1, GLG1, GLIPR2, GLMP, GLO1, GLOD4, GLRX, GLS, GLTP, GLUD1, GLUL, GLYAT, GM2A, GMDS, GMPPA, GMPPB, GMPR2, GNA11, GNA13, GNAI1, GNAI2, GNAI3, GNAQ, GNAS, GNB1, GNB2, GNG12, GNG5, GNG7, GNPDA1, GNS, GOT1, GOT2, GP5, GPC1, GPC3, GPC4, GPD1, GPD1L, GPD2, GPI, GPR155, GPRC5A, GPRC5B, GPRC5C, GPS1, GPT, GPX1, GPX3, GPX4, GRB2, GRHPR, GRINA, GRTP1, GSDMA, GSN, GSR, GSS, GSTA1, GSTA2, GSTK1, GSTM1, GSTM2, GSTM3, GSTO1, GSTP1, GSTT1, GUK1, GUSB, HAAO, HACL2, HADH, HADHA, HADHB, HAGH, HAO2, HBB, HBD, HDAC6, HDDC2, HDHD2, HDHD3, HDLBP, HEBP1, HEBP2, HEXA, HEXB, HGD, HGS, HIBADH, HIBCH, HINT1, HINT2, HINT3, HIP1R, HLA-A, HLA-C, HLA-DMB, HLA-DRA, HLA-DRB1, HMCN1, HMGCL, HMGCS2, HNMT, HNRNPA2B1, HNRNPC, HNRNPK, HNRNPM, HNRNPU, HOGA1, HP, HPCAL1, HPD, HPGD, HPN, HPRT1, HPX, HRAS, HRG, HRNR, HS1BP3, HSD11B2, HSD17B10, HSD17B12, HSD17B4, HSD17B8, HSDL2, HSP90AA1, HSP90AB1, HSP90B1, HSPA12A, HSPA2, HSPA4, HSPA4L, HSPA5, HSPA8, HSPA9, HSPB1, HSPD1, HSPG2, HSPH1, HTRA1, HUWE1, HYAL1, HYOU1, IAH1, IARS1, IARS2, IDE, IDH1, IDH2, IDH3A, IDH3B, IFT172, IGF2R, IGFALS, IGFBP7, IGLL5, IGSF8, IL18, ILK, IMMT, IMPA1, IMPA2, IMPDH2, INHBE, INPP5A, INPP5E, IPO7, IQGAP1, IQGAP2, ISLR, ISOC1, ISOC2, IST1, ITCH, ITFG1, ITGA2, ITGA3, ITGAM, ITGAV, ITGB1, ITGB2, ITIH1, ITIH3, ITIH4, ITIH5, ITLN1, ITM2B, IVD, JCHAIN, JUP, KALRN, KCTD12, KHK, KIF12, KIF13B, KIF3A, KIF3B, KIF5B, KIFAP3, KIRREL1, KL, KLC4, KLK1, KLK3, KMO, KNG1, KPNB1, KRAS, KRIT1, KRT1, KRT10, KRT13, KRT14, KRT15, KRT16, KRT17, KRT18, KRT19, KRT2, KRT20, KRT4, KRT5, KRT6A, KRT6B, KRT7, KRT77, KRT78, KRT8, KRT80, KRT9, LAMA5, LAMB2, LAMC1, LAMP1, LAMP2, LAMTOR1, LANCL1, LAP3, LARS1, LASP1, LBP, LCAT, LCK, LCN2, LCP1, LDHA, LDHB, LETM1, LGALS1, LGALS3, LGALS3BP, LGALS8, LIN7C, LMAN1, LMAN2, LMNA, LONP1, LPL, LRBA, LRG1, LRP2, LRPPRC, LRRC15, LRRC47, LRRC57, LRRK2, LSR, LTA4H, LTF, LYN, LYPLA1, LYPLA2, LYPLAL1, LYZ, MACROD1, MACROH2A1, MAL2, MAN1A1, MAN1C1, MAN2A1, MAN2A2, MAN2B1, MAN2B2, MAOA, MAOB, MAP2K2, MAPK1, MAPK3, MARCHF2, MARCKS, MASP2, MAT2A, MAT2B, MBTPS1, MCCC1, MCCC2, MDH1, MDH2, MEAK7, MEGF8, MELTF, MFAP4, MFGE8, MGAM, MGAT1, MGAT5, MGP, MGST1, MGST3, MICAL1, MIF, MINDY1, MINK1, MIOX, MITD1, MLEC, MLPH, MME, MMP9, MMRN2, MMUT, MPI, MPO, MPST, MRGPRF, MRI1, MSN, MSRA, MT-CO2, MTCH2, MTHFD1, MTPN, MUC1, MUC13, MUC5B, MVB12A, MVB12B, MVK, MVP, MXRA5, MXRA8, MYH10, MYH14, MYH9, MYL6, MYLK, MYO15A, MYO1B, MYO1C, MYO1D, MYO1E, MYO5A, MYO5B, MYO5C, MYO6, MYOC, MYOF, NAAA, NAGA, NAGK, NAGLU, NAMPT, NANS, NAP1L4, NAPA, NAPG, NAPRT, NAPSA, NARS1, NAT8, NAXE, NCCRP1, NCKAP1, NCSTN, NDRG1, NDRG2, NDUFA10, NDUFA12, NDUFA6, NDUFA9, NDUFB10, NDUFB4, NDUFB9, NDUFS1, NDUFS2, NDUFS3, NDUFS7, NDUFS8, NDUFV1, NDUFV2, NEBL, NECTIN2, NECTIN4, NEDD4L, NEU1, NF2, NFASC, NHERF1, NHERF2, NHLRC3, NIBAN1, NIBAN2, NID1, NIPSNAP1, NIPSNAP2, NIT1, NIT2, NNT, NONO, NPC1, NPC2, NPDC1, NPEPPS, NPHS1, NPHS2, NPNT, NPR3, NQO1, NQO2, NRAS, NSF, NT5C, NT5C2, NT5E, NUCB1, NUMA1, NUTF2, OAF, OGDH, OGDHL, OLA1, OLFM4, OPLAH, ORM1, OSBP, OSTF1, OTUB1, OXCT1, OXSR1, P2RX4, P4HB, PA2G4, PACSIN2, PACSIN3, PAFAH1B1, PAFAH1B2, PAFAH1B3, PAH, PAICS, PAK4, PALM, PALS1, PAPPA2, PAPSS2, PARD6B, PARK7, PARP4, PATJ, PBLD, PC, PCBD1, PCBP1, PCBP2, PCCA, PCCB, PCDH12, PCDHGC3, PCK1, PCK2, PCMT1, PCOLCE, PCYOX1, PCYT2, PDCD10, PDCD6, PDCD6IP, PDE12, PDE8A, PDGFRB, PDHA1, PDHB, PDIA3, PDIA4, PDIA6, PDLIM2, PDLIM5, PDXK, PDXP, PDZK1, PDZK1IP1, PEBP1, PEBP4, PEF1, PEPD, PFKFB2, PFKL, PFKM, PFKP, PFN1, PFN2, PGAM1, PGAP6, PGC, PGD, PGK1, PGLS, PGLYRP1, PGLYRP2, PGM1, PGM2, PGM3, PGRMC1, PGRMC2, PHB1, PHB2, PHGDH, PHPT1, PHYHD1, PIGR, PIP, PIP4K2C, PIP4P1, PITPNA, PKD1, PKD2, PKHD1, PKLR, PKM, PKN2, PKP1, PKP3, PLA2G15, PLA2R1, PLAU, PLCD1, PLCG2, PLD3, PLEC, PLEKHB2, PLEKHF2, PLG, PLIN3, PLLP, PLOD1, PLOD3, PLPBP, PLPP1, PLS1, PLS3, PLSCR1, PLSCR4, PLXNB2, PMVK, PNP, PNPO, PODXL, POMGNT1, POR, PPA1, PPA2, PPCS, PPIA, PPIB, PPIC, PPIF, PPL, PPP1CA, PPP1CB, PPP1R21, PPP1R7, PPP2R1A, PPP2R2A, PPT1, PRCP, PRDX1, PRDX2, PRDX3, PRDX5, PRDX6, PREP, PRG2, PRKAA1, PRKAA2, PRKAB1, PRKAG1, PRKAR1A, PRKAR2A, PRKCA, PRKCD, PRKCI, PRKCSH, PRKCZ, PRKDC, PRMT5, PROCR, PRODH2, PROM1, PROM2, PROZ, PRSS23, PRSS8, PRXL2B, PSAP, PSAT1, PSCA, PSMA1, PSMA2, PSMA3, PSMA4, PSMA5, PSMA6, PSMA7, PSMB1, PSMB2, PSMB3, PSMB4, PSMB5, PSMB6, PSMB8, PSMC1, PSMC2, PSMC3, PSMC4, PSMC5, PSMC6, PSMD1, PSMD11, PSMD12, PSMD13, PSMD14, PSMD2, PSMD3, PSMD5, PSMD6, PSMD7, PSMD8, PSME1, PSME2, PTBP1, PTER, PTGDS, PTGES3, PTGR1, PTGR2, PTPA, PTPN11, PTPN13, PTPN23, PTPN6, PTPRJ, PTPRO, PTPRS, PTTG1IP, PVR, PYGB, PYGL, QDPR, QPCT, QPRT, QSOX1, RAB10, RAB11B, RAB11FIP1, RAB11FIP5, RAB12, RAB13, RAB14, RAB17, RAB18, RAB1A, RAB1B, RAB21, RAB22A, RAB23, RAB25, RAB27A, RAB27B, RAB29, RAB2A, RAB32, RAB33B, RAB34, RAB35, RAB3A, RAB3B, RAB3D, RAB43, RAB4A, RAB5A, RAB5B, RAB5C, RAB6A, RAB7A, RAB8A, RAB8B, RABGGTA, RAC1, RAC2, RACK1, RALA, RALB, RAN, RAP1A, RAP1GDS1, RAP2B, RAPGEF3, RARRES2, RARS1, RBKS, RBP4, RBP5, RDH11, RDX, RENBP, RETN, RGN, RHCG, RHOA, RHOB, RHOC, RHOF, RHOG, RHPN2, RIDA, RILPL2, RIPOR1, RNASE2, RNASE4, RNASE6, RNASET2, RNF13, RNH1, RNPEP, ROBO4, RP2, RPL11, RPL12, RPL13, RPL14, RPL15, RPL18, RPL18A, RPL22, RPL23, RPL24, RPL3, RPL35, RPL4, RPL5, RPL6, RPL7, RPL7A, RPLP0, RPN1, RPN2, RPS11, RPS13, RPS15A, RPS16, RPS18, RPS2, RPS3, RPS3A, RPS4X, RPS5, RPS6KA1, RPS6KA3, RPS7, RPS8, RPS9, RPSA, RRAS, RRAS2, RTCA, RTCB, RTKN, RTN4, RUVBL1, RUVBL2, S100A11, S100A14, S100A16, S100A6, S100A8, S100A9, S100P, SAMHD1, SAMM50, SAT2, SBDS, SBSN, SCAMP2, SCARB2, SCCPDH, SCEL, SCIN, SCP2, SCPEP1, SCRN1, SCRN2, SDC4, SDCBP, SDCBP2, SDHA, SDHB, SDSL, SEC14L2, SEC22B, SEC31A, SECTM1, SELENBP1, SEMA5A, SEMG1, SEMG2, SEPTIN11, SEPTIN7, SEPTIN9, SERINC1, SERPINA1, SERPINA3, SERPINA4, SERPINA5, SERPINA6, SERPINA7, SERPINB1, SERPINB12, SERPINB3, SERPINB4, SERPINB5, SERPINB6, SERPINC1, SERPIND1, SERPINF1, SERPINF2, SERPING1, SERPINI1, SFN, SFPQ, SFRP1, SFXN1, SFXN2, SFXN3, SGSH, SH3BGRL, SH3BGRL3, SH3BP4, SH3GL1, SH3GLB2, SHANK2, SHMT1, SHMT2, SHPK, SI, SIAE, SKIC3, SLC11A2, SLC12A1, SLC12A3, SLC13A2, SLC13A3, SLC15A2, SLC17A3, SLC17A5, SLC1A1, SLC1A5, SLC22A11, SLC22A12, SLC22A13, SLC22A2, SLC22A4, SLC22A5, SLC22A6, SLC22A8, SLC23A1, SLC25A1, SLC25A10, SLC25A11, SLC25A12, SLC25A13, SLC25A24, SLC25A3, SLC25A4, SLC25A5, SLC25A6, SLC26A11, SLC26A4, SLC27A2, SLC28A1, SLC2A1, SLC2A2, SLC2A5, SLC2A9, SLC30A7, SLC31A1, SLC34A1, SLC35F6, SLC36A2, SLC3A1, SLC3A2, SLC44A1, SLC44A2, SLC44A4, SLC47A1, SLC4A1, SLC4A4, SLC5A1, SLC5A10, SLC5A11, SLC5A12, SLC5A2, SLC5A8, SLC5A9, SLC6A19, SLC7A8, SLCO4C1, SLK, SMIM1, SMIM24, SMIM5, SMO, SMPD1, SMPDL3B, SMS, SNAP23, SNCG, SND1, SNF8, SNX1, SNX12, SNX18, SNX2, SNX27, SNX3, SNX4, SNX5, SNX6, SNX9, SOD1, SOD2, SOD3, SORD, SORL1, SPAG9, SPAST, SPINT2, SPON2, SPP1, SPP2, SPPL2A, SPR, SPRR3, SPRYD4, SPTAN1, SPTBN1, SPTBN2, SQOR, SRC, SRI, SSH3, ST13, ST3GAL6, STAM2, STAMBP, STARD10, STAT1, STAT3, STEAP4, STIP1, STK11, STK24, STOM, STOML2, STRADB, STT3A, STUB1, STX3, STX7, STXBP1, STXBP2, STXBP3, STXBP4, SUCLA2, SUCLG1, SUCLG2, SUCNR1, SULT1A1, SULT1C2, SULT2B1, SUSD2, SYK, SYNGR2, SYPL1, SYT7, SYTL1, TAGLN2, TALDO1, TAOK1, TAOK3, TARS1, TBC1D10A, TBC1D17, TBC1D24, TBCD, TC2N, TCN2, TCP1, TECR, TF, TFG, TFRC, TGFBR3, TGM1, TGM2, TGM4, THBS1, THBS4, THY1, TIMP1, TJP2, TKFC, TKT, TLN1, TLR3, TM7SF3, TMBIM1, TMED10, TMED9, TMEM106A, TMEM106B, TMEM192, TMEM256, TMEM52B, TMEM63A, TMPRSS11B, TMPRSS2, TMT1A, TNXB, TOGARAM1, TOLLIP, TOM1, TOM1L1, TOM1L2, TOMM40, TOMM70, TP53I3, TPI1, TPM3, TPMT, TPP1, TPP2, TPST2, TPT1, TRAP1, TREH, TRHDE, TRIM25, TRIM47, TRIP10, TRPV5, TSG101, TSKU, TSN, TSPAN1, TSPAN3, TSPAN4, TSPAN6, TST, TSTD1, TTC38, TTLL12, TTR, TTYH3, TUBA1C, TUBA4A, TUBB, TUBB4A, TUBB4B, TUBB6, TUBB8, TUFM, TWF1, TWF2, TXN, TXNDC17, TXNDC5, TXNL1, TXNRD1, TYMP, UAP1L1, UBA1, UBA6, UBE2K, UBE2L3, UBE2N, UBL3, UBR4, UBXN6, UCHL1, UCHL3, UEVLD, UGDH, UGGT1, UGP2, UGT1A6, UGT1A9, UGT2B7, ULK3, UMOD, UMPS, UNC45A, UPB1, UPK1A, UPK1B, UPK2, UPK3A, UPK3B, UQCRC1, UQCRC2, UQCRFS1, UQCRQ, USO1, USP14, USP5, USP9X, VAMP8, VARS1, VASN, VAT1, VAV3, VCL, VCP, VDAC1, VDAC2, VDAC3, VIL1, VIM, VMO1, VNN1, VPS25, VPS26A, VPS28, VPS29, VPS33A, VPS35, VPS36, VPS37B, VPS37C, VPS37D, VPS4A, VPS4B, VPS9D1, VTA1, VTN, VWA1, WARS1, WASF2, WASHC4, WASHC5, WASL, WBP2, WDR1, XPNPEP1, XPNPEP2, XPO7, XRCC5, XRCC6, XYLB, YES1, YKT6, YWHAB, YWHAE, YWHAG, YWHAH, YWHAQ, YWHAZ, ZDHHC1, ZFYVE19, ZG16, ZG16B, ZMPSTE24

Column: mmc3.xlsx-BCM_BPRC_total_from_high_to_low-Reference_intervals_calculated_from_proteins_detected_in_at_least_10_of_samples_in_BCM_plus_BPRC_dataset_167_donors_497_urine_proteomes
Caption: derived from combined BCM and BPRC dataset was designated as the tentative pan-human RIs (**Supplementary Table 3**)  Pan-human reference intervals
Genes (1993): A1BG, A2M, A2ML1, AARS1, ABAT, ABCB1, ABCB6, ABCC2, ABCC4, ABCD3, ABCD4, ABCF3, ABHD14B, ABI1, ABLIM1, ACAA1, ACAA2, ACAD8, ACAD9, ACADM, ACADS, ACADSB, ACADVL, ACAT1, ACAT2, ACE, ACE2, ACLY, ACO1, ACO2, ACOT11, ACOX1, ACOX3, ACP1, ACP2, ACP3, ACSF2, ACSL1, ACSL3, ACSL4, ACSM2A, ACSM2B, ACSM3, ACSS1, ACSS2, ACSS3, ACTBL2, ACTN1, ACTN4, ACTR1A, ACTR1B, ACTR2, ACTR3, ACY1, ACY3, ADAM10, ADAMDEC1, ADH5, ADH6, ADSS2, AFDN, AFG3L2, AGL, AGMAT, AGRN, AGT, AHCY, AHCYL1, AHNAK, AHSG, AIDA, AIF1L, AIFM1, AIMP2, AK1, AK2, AK3, AKR1A1, AKR1B1, AKR1B10, AKR1C3, AKR1E2, AKR7A2, AKR7A3, ALAD, ALB, ALDH16A1, ALDH1A1, ALDH1A3, ALDH1B1, ALDH1L1, ALDH1L2, ALDH2, ALDH3A1, ALDH3A2, ALDH3B1, ALDH4A1, ALDH5A1, ALDH6A1, ALDH7A1, ALDH8A1, ALDH9A1, ALDOA, ALDOB, ALDOC, ALOX12, ALOX12B, ALOX15B, ALPL, AMBP, AMN, AMY2A, AMY2B, ANG, ANGPTL2, ANKFY1, ANKRD22, ANO6, ANPEP, ANXA1, ANXA11, ANXA13, ANXA2, ANXA3, ANXA4, ANXA5, ANXA6, ANXA7, ANXA9, AOC1, AOX1, AP1B1, AP1G1, AP1M1, AP1M2, AP1S1, AP2A1, AP2A2, AP2B1, AP2M1, AP3B1, AP3D1, APCS, APEH, APMAP, APOA1, APOA4, APOA5, APOC3, APOD, APOE, APOH, APPL1, APPL2, APRT, AQP1, AQP2, AQP7, ARCN1, ARF4, ARF5, ARF6, ARHGAP1, ARHGAP18, ARHGDIA, ARHGDIB, ARHGEF10L, ARL1, ARL13B, ARL15, ARL3, ARL6, ARL8A, ARL8B, ARMC9, ARPC1A, ARPC1B, ARPC2, ARPC3, ARPC4, ARPC5, ARPC5L, ARRDC1, ARSA, ARSB, ARSF, ARSL, ASAH1, ASL, ASMTL, ASPA, ASPDH, ASRGL1, ASS1, ATIC, ATL3, ATP12A, ATP1A1, ATP1B1, ATP2A2, ATP5F1A, ATP5F1B, ATP5F1C, ATP5MG, ATP5MK, ATP5PB, ATP5PD, ATP5PO, ATP6AP1, ATP6AP2, ATP6V0A1, ATP6V0A4, ATP6V0C, ATP6V0D1, ATP6V0D2, ATP6V1A, ATP6V1B1, ATP6V1B2, ATP6V1C1, ATP6V1C2, ATP6V1D, ATP6V1E1, ATP6V1F, ATP6V1G1, ATP6V1H, ATP8B1, ATP9A, ATRN, AXL, AZGP1, AZU1, B2M, B4GALT1, BAIAP2, BAIAP2L1, BASP1, BBOX1, BCAM, BCAP31, BCAS1, BCAT2, BCKDHA, BCR, BDH1, BDH2, BGN, BHMT, BHMT2, BIN1, BKGD, BLMH, BLVRA, BLVRB, BPHL, BPI, BPIFB1, BPIFB2, BPNT1, BROX, BSG, BST1, BTD, BZW1, C11orf52, C16orf89, C1QC, C1R, C1RL, C1S, C1orf116, C3, C4A, C5, C7, C8B, C8G, C9, CA1, CA12, CA2, CA4, CAB39, CAB39L, CACNA2D1, CALB1, CALML3, CALR, CAMK2D, CAMP, CAND1, CANX, CAP1, CAPG, CAPN1, CAPN2, CAPN5, CAPN7, CAPNS1, CAPS, CAPZA1, CAPZA2, CAPZB, CARMIL1, CAT, CBR1, CBR3, CC2D1A, CC2D1B, CCM2, CCNY, CCT2, CCT3, CCT4, CCT5, CCT6A, CCT7, CCT8, CD14, CD151, CD177, CD2AP, CD38, CD46, CD47, CD55, CD59, CD63, CD81, CD82, CD9, CDC37, CDC42, CDC42BPB, CDC50A, CDH1, CDH15, CDH16, CDHR2, CDHR5, CEACAM1, CEACAM5, CEACAM6, CEACAM7, CEACAM8, CEL, CEP104, CES2, CETP, CFB, CFD, CFH, CFI, CFL1, CFL2, CHDH, CHID1, CHMP1A, CHMP1B, CHMP2A, CHMP2B, CHMP4A, CHMP4B, CHMP4C, CHMP5, CHMP6, CHP1, CIB1, CILK1, CILP2, CKAP4, CKB, CLCA4, CLDN2, CLEC3B, CLIC1, CLIC3, CLIC4, CLIC5, CLIC6, CLN3, CLRN3, CLTC, CLTRN, CLU, CMAS, CMBL, CMPK1, CNDP2, CNFN, CNN3, CNP, CNTN1, COASY, COL15A1, COL18A1, COL4A2, COL6A1, COL6A3, COMT, COPA, COPB1, COPB2, COPE, COPG1, COPS2, COPS4, COQ9, CORO1A, CORO1B, CORO1C, COTL1, COX4I1, COX5A, COX5B, COX6C, COX7A2, COXFA4, CP, CPB2, CPE, CPM, CPN2, CPNE1, CPNE3, CPNE5, CPNE6, CPNE8, CPPED1, CPQ, CPT1A, CPT2, CPVL, CPXM2, CR1, CRABP2, CRAT, CRB2, CRIM1, CRIP2, CRISP3, CRK, CRKL, CRNN, CROCC, CROT, CRYAA, CRYAB, CRYL1, CRYM, CRYZ, CS, CSE1L, CSK, CSNK1A1, CSPG4, CSPP1, CSRP1, CST3, CSTA, CSTB, CTDSP1, CTH, CTNNA1, CTNNB1, CTNND1, CTSA, CTSB, CTSC, CTSD, CTSG, CTSH, CTSZ, CTTN, CUBN, CUL3, CYB5A, CYB5R1, CYB5R3, CYBB, CYBRD1, CYC1, CYFIP1, CYFIP2, CYP4F22, CYRIB, CYSRT1, CYSTM1, DAB2, DAD1, DAG1, DARS1, DARS2, DBI, DBNL, DBT, DCD, DCDC2, DCPH1, DCTN1, DCTN2, DCXR, DDAH1, DDAH2, DDB1, DDC, DDOST, DDR1, DDT, DDX1, DDX17, DDX39B, DDX3X, DDX6, DECR1, DERA, DGLUCY, DHRS1, DHRS2, DHRS7, DHRS9, DHX9, DIAPH1, DIAPH2, DIP2B, DIP2C, DLAT, DLD, DLST, DMGDH, DNAJA1, DNAJA2, DNAJB1, DNAJC11, DNAJC13, DNAJC5, DNASE1, DNM1L, DNM2, DNM3, DNPEP, DNPH1, DOP1B, DPEP1, DPP3, DPP4, DPP7, DPT, DPYS, DPYSL2, DSC2, DSC3, DSG1, DSG3, DSP, DSTN, DUOX2, DUSP14, DUSP3, DYNC1H1, DYNC1I2, DYRK2, EBP, ECH1, ECHDC1, ECHDC3, ECHS1, ECI1, ECI2, ECM1, EDIL3, EEA1, EEF1A1, EEF1B2, EEF1D, EEF1E1, EEF1G, EEF2, EFEMP1, EFEMP2, EFHD2, EFNB1, EFR3A, EGF, EHD1, EHD3, EHD4, EHHADH, EIF2S1, EIF2S3, EIF3A, EIF3B, EIF3D, EIF3E, EIF3F, EIF3I, EIF3L, EIF3M, EIF4A1, EIF4A2, EIF4A3, EIF4E, EIF4G1, EIF5, EIF6, ELANE, ELOB, EML2, ENDOD1, ENDOU, ENO1, ENO3, ENOSF1, ENPEP, ENPP3, ENPP6, EPHB4, EPHB6, EPHX1, EPHX2, EPPK1, EPRS1, EPS8, EPS8L1, EPS8L2, ERGIC1, ERLIN2, ERMP1, ERO1A, ERP29, ERP44, ESD, ESYT1, ETF1, ETFA, ETFB, ETFDH, ETHE1, EVPL, EXOC3, EXOC4, EXOC5, EXOC7, EXOC8, EZR, F11, F11R, F2, F7, F9, FABP1, FABP3, FABP5, FAH, FAHD1, FAM151A, FAM162A, FARSB, FASN, FAT4, FBLN1, FBLN5, FBLN7, FBP1, FCGBP, FCN2, FCSK, FDXR, FECH, FERMT2, FGA, FGB, FGG, FGL2, FH, FKBP1A, FKBP4, FLG, FLG2, FLII, FLNA, FLNB, FLOT1, FLOT2, FMO1, FN1, FN3K, FNBP1L, FNTA, FOLH1, FOLR1, FREM2, FRK, FSCN1, FTCD, FTH1, FTL, FUCA1, FUCA2, G6PD, GAA, GAL3ST1, GALC, GALE, GALK1, GALK2, GALM, GALNS, GALNT1, GALNT18, GAMT, GANAB, GAPDH, GAPDHS, GART, GAS6, GATD1, GATD3, GATM, GBA1, GBE1, GBP6, GC, GCA, GCDH, GCLC, GCN1, GDA, GDI1, GDI2, GDPD3, GET3, GFPT1, GFUS, GGACT, GGCT, GGH, GGT1, GGT6, GHITM, GIPC1, GIPC2, GK, GLA, GLB1, GLG1, GLIPR2, GLMP, GLO1, GLOD4, GLRX, GLS, GLTP, GLUD1, GLUL, GLYAT, GM2A, GMDS, GMPPA, GMPPB, GMPR2, GNA11, GNA13, GNA15, GNAI1, GNAI2, GNAI3, GNAQ, GNAS, GNB1, GNB2, GNG12, GNG5, GNG7, GNPDA1, GNS, GOT1, GOT2, GPC1, GPC3, GPC4, GPD1, GPD1L, GPD2, GPI, GPR155, GPRC5A, GPRC5B, GPRC5C, GPS1, GPT, GPX1, GPX3, GPX4, GRB2, GRHPR, GRINA, GRTP1, GSN, GSR, GSS, GSTA1, GSTA2, GSTK1, GSTM1, GSTM2, GSTM3, GSTO1, GSTP1, GSTT1, GUK1, GUSB, GYS1, GYS2, H1-0, HAAO, HACL2, HADH, HADHA, HADHB, HAGH, HAO2, HARS1, HBB, HBD, HDAC6, HDHD2, HDLBP, HEBP1, HEBP2, HEXA, HEXB, HGD, HGS, HIBADH, HIBCH, HINT1, HINT2, HINT3, HIP1R, HK1, HK2, HK3, HLA-A, HLA-C, HLA-DRA, HLA-DRB1, HMCN1, HMGCL, HMGCS1, HMGCS2, HMOX1, HMOX2, HNMT, HNRNPA1, HNRNPA2B1, HNRNPA3, HNRNPC, HNRNPD, HNRNPH1, HNRNPH2, HNRNPK, HNRNPL, HNRNPM, HNRNPU, HNRNPUL2, HOGA1, HP, HPCAL1, HPD, HPGD, HPN, HPRT1, HPX, HRG, HRNR, HSD11B2, HSD17B10, HSD17B12, HSD17B4, HSD17B8, HSDL2, HSP90AA1, HSP90AB1, HSP90B1, HSPA12A, HSPA2, HSPA4, HSPA4L, HSPA5, HSPA8, HSPA9, HSPB1, HSPD1, HSPG2, HSPH1, HTRA1, HUWE1, HYAL1, HYOU1, IAH1, IARS1, IARS2, IDE, IDH1, IDH2, IDH3A, IGF2R, IGFALS, IGFBP7, IGLL5, IGSF8, IL18, IL1RN, IL36A, ILF2, ILK, IMMT, IMPA2, IMPDH2, INHBE, INPP5E, IPO5, IPO7, IQGAP1, IQGAP2, ISLR, ISOC1, ISOC2, IST1, ITCH, ITGA3, ITGAM, ITGAV, ITGB1, ITGB2, ITIH1, ITIH3, ITIH4, ITIH5, ITLN1, ITM2B, IVD, IVL, JCHAIN, JUP, KALRN, KARS1, KCTD12, KHK, KIF12, KIF13B, KIF3A, KIF3B, KIF5B, KIFAP3, KL, KLC4, KLK10, KLK12, KLK13, KLK3, KMO, KNG1, KPNB1, KRAS, KRIT1, KYAT3, LAMA5, LAMB2, LAMC1, LAMP1, LAMP2, LAMTOR1, LANCL1, LAP3, LARS1, LASP1, LBP, LCAT, LCN2, LCP1, LDHA, LDHB, LETM1, LGALS3, LGALS3BP, LGALS8, LIN7C, LMAN1, LMAN2, LMNA, LMNB2, LMO7, LONP1, LPL, LRBA, LRG1, LRP2, LRPPRC, LRRC15, LRRC47, LRRC57, LRRK2, LSR, LSS, LTA4H, LTF, LY6D, LYN, LYPLA1, LYPLA2, LYPLAL1, LYZ, MAB21L4, MACROD1, MACROH2A1, MAL2, MAN1A1, MAN1C1, MAN2A1, MAN2A2, MAN2B1, MAN2B2, MAOA, MAOB, MAP2K1, MAP2K2, MAPK1, MAPK13, MAPK14, MAPK3, MARCHF2, MARCKS, MASP2, MAT2A, MAT2B, MBTPS1, MCCC1, MCCC2, MCTS1, MDH1, MDH2, ME1, MEAK7, MEGF8, MELTF, MEMO1, METAP1, MFAP4, MFGE8, MGAM, MGAT1, MGAT5, MGLL, MGP, MGST1, MGST3, MICAL1, MIF, MINDY1, MIOX, MITD1, MLEC, MME, MMP9, MMRN2, MMUT, MNDA, MPI, MPO, MPST, MRGPRF, MRI1, MSN, MSRA, MT-CO2, MTCH2, MTHFD1, MTPN, MUC1, MUC13, MUC21, MUC5B, MVB12A, MVB12B, MVD, MVK, MVP, MXRA5, MXRA8, MYH10, MYH14, MYH9, MYL6, MYLK, MYO15A, MYO1B, MYO1C, MYO1D, MYO1E, MYO5B, MYO6, MYOC, MYOF, NAAA, NACA, NAGA, NAGK, NAGLU, NAMPT, NANS, NAP1L4, NAPA, NAPG, NAPRT, NAPSA, NARS1, NAT8, NAXE, NBEAL2, NCCRP1, NCKAP1, NCSTN, NDRG1, NDRG2, NDUFA10, NDUFA11, NDUFA12, NDUFA9, NDUFB10, NDUFB4, NDUFB9, NDUFS1, NDUFS2, NDUFS3, NDUFS7, NDUFS8, NDUFV1, NDUFV2, NEBL, NECTIN2, NECTIN4, NEDD4L, NEU1, NF2, NFASC, NHERF1, NHERF2, NHLRC3, NIBAN1, NIBAN2, NID1, NIPSNAP1, NIPSNAP2, NIT1, NIT2, NLRX1, NNT, NONO, NPC1, NPC2, NPEPPS, NPHS1, NPHS2, NPNT, NPR3, NQO1, NQO2, NRAS, NRBP1, NSDHL, NSF, NSFL1C, NT5C, NT5C2, NT5E, NUCB1, NUMA1, NUTF2, OAF, OGDH, OGDHL, OLA1, OLFM4, OPLAH, OPTN, ORM1, OSBP, OSTF1, OTUB1, OXCT1, OXSR1, P2RX4, P4HB, PA2G4, PACSIN2, PACSIN3, PAFAH1B1, PAFAH1B2, PAFAH1B3, PAH, PAICS, PAK4, PALM, PALS1, PAPSS2, PARD6B, PARK7, PARP4, PATJ, PBLD, PC, PCBD1, PCBP1, PCBP2, PCCA, PCCB, PCDH12, PCDHGC3, PCK1, PCK2, PCMT1, PCOLCE, PCYOX1, PCYT2, PDCD10, PDCD6, PDCD6IP, PDE12, PDE8A, PDGFRB, PDHA1, PDHB, PDIA3, PDIA4, PDIA6, PDLIM1, PDLIM2, PDLIM5, PDXK, PDXP, PDZK1, PDZK1IP1, PEBP1, PEBP4, PEF1, PEPD, PERP, PFKL, PFKM, PFKP, PFN1, PFN2, PGAM1, PGD, PGK1, PGLS, PGLYRP1, PGLYRP2, PGM1, PGM2, PGM3, PGRMC1, PGRMC2, PHB1, PHB2, PHGDH, PHPT1, PHYHD1, PICALM, PIGR, PIP, PIP4K2C, PIP4P1, PITPNA, PKD2, PKLR, PKM, PKN2, PKP1, PKP3, PLA2G4D, PLA2R1, PLAA, PLAU, PLBD1, PLCD1, PLCG2, PLD3, PLEC, PLEKHB2, PLG, PLIN3, PLLP, PLOD1, PLOD3, PLP2, PLPBP, PLPP1, PLS1, PLS3, PLSCR1, PLSCR4, PLXNB2, PMVK, PNP, PNPO, PODXL, POF1B, POMGNT1, POR, PPA1, PPA2, PPCS, PPIA, PPIB, PPIC, PPIF, PPL, PPME1, PPP1CA, PPP1CB, PPP1R21, PPP1R7, PPP2R1A, PPP2R2A, PPP2R5A, PPT1, PRCP, PRDX1, PRDX2, PRDX3, PRDX5, PRDX6, PREP, PRG2, PRKAA1, PRKAA2, PRKAB1, PRKAG1, PRKAR1A, PRKAR2A, PRKCA, PRKCD, PRKCI, PRKCSH, PRKCZ, PRKDC, PRMT5, PROM1, PROM2, PROZ, PRSS23, PRSS8, PRTN3, PRXL2A, PRXL2B, PSAP, PSAT1, PSCA, PSMA1, PSMA2, PSMA3, PSMA4, PSMA5, PSMA6, PSMA7, PSMB1, PSMB2, PSMB3, PSMB4, PSMB5, PSMB6, PSMB7, PSMB8, PSMC1, PSMC2, PSMC3, PSMC4, PSMC5, PSMC6, PSMD1, PSMD11, PSMD12, PSMD13, PSMD14, PSMD2, PSMD3, PSMD5, PSMD6, PSMD7, PSMD8, PSME1, PSME2, PTBP1, PTER, PTGDS, PTGES3, PTGR1, PTGR2, PTK6, PTPA, PTPN11, PTPN13, PTPN23, PTPN6, PTPRJ, PTPRO, PTPRS, PTTG1IP, PYGB, PYGL, QDPR, QPCT, QPRT, QSOX1, RAB10, RAB11B, RAB11FIP1, RAB11FIP5, RAB12, RAB13, RAB14, RAB17, RAB18, RAB1A, RAB1B, RAB21, RAB22A, RAB23, RAB25, RAB27A, RAB27B, RAB29, RAB2A, RAB33B, RAB34, RAB35, RAB3A, RAB3B, RAB3D, RAB43, RAB4A, RAB5A, RAB5B, RAB5C, RAB6A, RAB7A, RAB8A, RAB8B, RABGGTA, RAC1, RAC2, RACK1, RAD23B, RALA, RALB, RAN, RAP1A, RAP1GDS1, RAP2B, RAPGEF3, RARRES2, RARS1, RBM47, RBP4, RBP5, RDH11, RDH12, RDX, RENBP, RETN, RGN, RHCG, RHOA, RHOB, RHOC, RHOF, RHOG, RHPN2, RIDA, RILPL2, RIPOR1, RNASE2, RNASE4, RNASE6, RNF13, RNH1, RNPEP, RO60, ROBO4, RP2, RPL10A, RPL11, RPL12, RPL13, RPL13A, RPL14, RPL15, RPL18, RPL18A, RPL21, RPL22, RPL23, RPL24, RPL27, RPL27A, RPL28, RPL3, RPL30, RPL35, RPL37A, RPL4, RPL5, RPL6, RPL7, RPL7A, RPL8, RPL9, RPLP0, RPLP1, RPN1, RPN2, RPS11, RPS12, RPS13, RPS15A, RPS16, RPS18, RPS2, RPS20, RPS23, RPS24, RPS3, RPS3A, RPS4X, RPS5, RPS6, RPS6KA1, RPS6KA3, RPS7, RPS8, RPS9, RPSA, RRAS, RRAS2, RTCA, RTCB, RTKN, RTN3, RTN4, RUVBL1, RUVBL2, S100A10, S100A11, S100A14, S100A16, S100A6, S100A8, S100A9, S100P, SACK1H, SACM1L, SAMD9, SAMHD1, SAMM50, SAT2, SBDS, SBSN, SCAMP2, SCARB2, SCCPDH, SCEL, SCFD1, SCIN, SCP2, SCPEP1, SCRN1, SCRN2, SDC4, SDCBP, SDCBP2, SDHA, SDHB, SDR16C5, SDR9C7, SDSL, SEC11A, SEC13, SEC14L2, SEC22B, SEC23B, SEC24C, SEC31A, SECTM1, SELENBP1, SEMA5A, SEMG1, SEMG2, SEPTIN11, SEPTIN7, SEPTIN9, SERINC1, SERPINA1, SERPINA3, SERPINA4, SERPINA5, SERPINA6, SERPINA7, SERPINB1, SERPINB12, SERPINB13, SERPINB2, SERPINB3, SERPINB4, SERPINB5, SERPINB6, SERPINC1, SERPIND1, SERPINF1, SERPINF2, SERPING1, SF3B3, SFN, SFPQ, SFRP1, SFXN1, SGPL1, SGSH, SH3BGRL, SH3BGRL3, SH3BP4, SH3GL1, SH3GLB2, SHANK2, SHMT1, SHMT2, SHPK, SI, SIAE, SKIC3, SLC11A2, SLC12A1, SLC12A3, SLC13A2, SLC13A3, SLC15A2, SLC17A3, SLC17A5, SLC1A1, SLC1A5, SLC22A11, SLC22A12, SLC22A13, SLC22A2, SLC22A4, SLC22A5, SLC22A6, SLC22A8, SLC23A1, SLC25A1, SLC25A10, SLC25A11, SLC25A12, SLC25A13, SLC25A24, SLC25A3, SLC25A4, SLC25A5, SLC25A6, SLC26A4, SLC27A2, SLC28A1, SLC2A1, SLC2A2, SLC2A5, SLC2A9, SLC30A7, SLC31A1, SLC34A1, SLC35F6, SLC36A2, SLC3A1, SLC3A2, SLC44A1, SLC44A2, SLC44A4, SLC47A1, SLC4A1, SLC4A4, SLC5A1, SLC5A10, SLC5A11, SLC5A12, SLC5A2, SLC5A8, SLC5A9, SLC6A19, SLC7A8, SLCO4C1, SLK, SMIM1, SMIM24, SMIM5, SMO, SMPD1, SMPDL3B, SMS, SNAP23, SNCG, SND1, SNF8, SNX1, SNX12, SNX18, SNX2, SNX27, SNX3, SNX4, SNX5, SNX6, SNX9, SOD1, SOD2, SOD3, SORD, SORL1, SORT1, SPAG9, SPAST, SPINT2, SPON2, SPP1, SPP2, SPPL2A, SPR, SPRR3, SPTAN1, SPTBN1, SPTBN2, SQOR, SRC, SRI, SSH3, SSR4, ST13, STAM2, STAMBP, STARD10, STAT1, STAT3, STEAP4, STIP1, STK11, STK24, STOM, STOML2, STRADB, STRAP, STRN, STT3A, STT3B, STUB1, STX12, STX3, STX7, STXBP1, STXBP2, STXBP3, STXBP4, SUCLA2, SUCLG1, SUCLG2, SUCNR1, SULT1C2, SULT2B1, SUN2, SURF4, SUSD2, SYK, SYNCRIP, SYNGR2, SYPL1, SYTL1, TACSTD2, TAGLN2, TALDO1, TAOK1, TAOK3, TAPBP, TARDBP, TARS1, TBC1D10A, TBC1D17, TBC1D24, TBCD, TC2N, TCN2, TCP1, TECR, TF, TFG, TGFBR3, TGM1, TGM2, TGM3, TGM4, THBS1, THBS4, THEM6, THY1, TIMP1, TJP1, TJP2, TKFC, TKT, TLN1, TLR3, TM7SF3, TMBIM1, TMCO1, TMED10, TMED9, TMEM106A, TMEM106B, TMEM192, TMEM256, TMEM33, TMEM43, TMEM63A, TMOD3, TMPRSS11B, TMPRSS11D, TMPRSS11E, TMPRSS2, TMT1A, TNFAIP2, TNXB, TOGARAM1, TOLLIP, TOM1, TOM1L1, TOM1L2, TOMM40, TOMM70, TP53I3, TPI1, TPM3, TPMT, TPP1, TPP2, TPRG1, TPST2, TPT1, TRAP1, TREH, TRHDE, TRIM16, TRIM25, TRIM29, TRIM47, TRIP10, TRPV5, TSG101, TSKU, TSN, TSPAN1, TSPAN3, TSPAN4, TSPAN6, TSPO, TST, TSTD1, TTC22, TTC38, TTLL12, TTR, TTYH3, TUBA1C, TUBA4A, TUBB, TUBB4A, TUBB4B, TUBB6, TUBB8, TUFM, TWF1, TWF2, TXN, TXNDC17, TXNDC5, TXNL1, TXNRD1, TYMP, UAP1L1, UBA1, UBA6, UBE2K, UBE2L3, UBE2N, UBL3, UBR4, UBXN6, UCHL1, UCHL3, UEVLD, UFL1, UGDH, UGGT1, UGP2, UGT1A6, UGT1A9, UGT2B7, ULK3, UMOD, UMPS, UNC45A, UPB1, UPK1A, UPK1B, UPK2, UPK3A, UPK3B, UPP1, UQCRC1, UQCRC2, UQCRFS1, UQCRQ, USO1, USP14, USP5, USP9X, VAMP8, VAPA, VARS1, VASN, VASP, VAT1, VAV3, VCL, VCP, VDAC1, VDAC2, VDAC3, VIL1, VIM, VMO1, VNN1, VPS25, VPS26A, VPS28, VPS29, VPS35, VPS36, VPS37B, VPS37C, VPS37D, VPS4A, VPS4B, VPS9D1, VTA1, VTN, VWA1, WARS1, WASF2, WASHC4, WASHC5, WASL, WBP2, WDR1, XPNPEP1, XPNPEP2, XPO1, XPO7, XPOT, XRCC5, XRCC6, XYLB, YARS1, YES1, YKT6, YOD1, YWHAB, YWHAE, YWHAG, YWHAH, YWHAQ, YWHAZ, ZDHHC1, ZG16, ZG16B, ZMPSTE24, ZNF185
